Gene lists read by software from the paper's tables and supplementary files (Rummagene). Names were converted to human gene symbols, whatever the organism studied; row order is not kept.

Genes (9): AKT1, CASP3, IL6, JUN, MAPK3, MMP9, STAT3, TNF, VEGFA
Column: IANN_55_2280811.nxml--MCC
Caption: and Closeness were calculated using the CytoHubba plugin to filter the top 10 targets (**Table 2**)  Hub gene scoreTNFPPARGIL-6CASP3MAPK3TP53VEGFAIL-1BAKT1JUN

Genes (9): AKT1, CASP3, IL6, JUN, MAPK3, PPARG, TNF, TP53, VEGFA
Column: IANN_55_2280811.nxml--MNC; IANN_55_2280811.nxml--Degree; IANN_55_2280811.nxml--Closeness
Caption: and Closeness were calculated using the CytoHubba plugin to filter the top 10 targets (**Table 2**)  Hub gene scoreTNFPPARGIL-6CASP3MAPK3TP53VEGFAIL-1BAKT1JUN

Genes (38): AAGAB, ABCC3, ADIPOR1, ADIPOR2, AGTR1, AHR, AHSA1, AKT1, APAF1, BAK1, BAX, BCAM, BCL2, BCL2A1, BCL2L1, BCL2L11, BIRC3, BIRC5, BRCA1, BRCA2, BSG, CASP3, CASP9, CAT, CCL2, CCNB1, CCND1, CCND2, CCNE1, CCNE2, CCR2, CD28, CD320, CD80, CDC42, CDKN1A, CFLAR, CREBZF
Column: IANN_A_2280811_SM5635.xlsx-S1-RSV_targets
Caption: Supplemental Material  Click here for additional data file

Genes (38): MMP9, MPO, MTOR, MYC, NCOA2, NFE2L2, NFKBIA, NOS3, NQO1, NR1H3, NTRK1, ODC1, PAPPA, PECAM1, PLAT, PLAU, PMAIP1, PON1, PPARA, PPARG, PRKAG2, PRKCA, PRKCB, PRKCD, PRKD1, PTGES, PTGS1, PTGS2, PTPN1, PYGO1, RELA, RPS6, RUNX1T1, SELE, SLC2A4, SOD1, SOD2, SPARC
Column: IANN_A_2280811_SM5635.xlsx-S1-Unnamed_1
Caption: Supplemental Material  Click here for additional data file

Genes (37): CRP, CTNNB1, CXCL8, CYP1A1, CYP1B1, DDIT3, DUOX2, EDN1, EIF2S1, EIF6, F3, FOS, FOXO1, GCH1, GJA1, HGF, HIF1A, ICAM1, IGF1R, IL10, IL17B, IL1A, IL1B, IL6, IRS1, ITGB1, JAK1, JUN, KLF10, LGSN, MAOB, MAPK1, MAPK3, MAPK8, MCL1, MGAM, MMP2
Column: IANN_A_2280811_SM5635.xlsx-S1-Unnamed_2
Caption: Supplemental Material  Click here for additional data file

Genes (30): ABCG2, BBC3, C5AR1, CA2, CDC7, COL2A1, CYP19A1, FGF2, HERC5, HSPA5, PRKACA, PTEN, SIRT1, SIRT2, SREBF1, STAT1, STAT3, SULT1E1, TEP1, TNF, TNFRSF10A, TNFRSF10B, TNFSF10, TP53, TRAF2, VCAM1, VEGFA, XDH, XIAP, XRCC6
Column: IANN_A_2280811_SM5635.xlsx-S1-Unnamed_3
Caption: Supplemental Material  Click here for additional data file

Genes (219): ABCC8, ACE, ACP1, ADIPOQ, ADRB2, ADRB3, AEBP1, AGER, AGT, AGTR1, AIP, AKR1B1, AKT1, AKT2, ALB, AOC3, APOA1, APOB, APOE, APPL1, AQP2, ATM, AVP, AVPR2, BDNF, BGLAP, BLK, BMP2, CAPN10, CASP3, CASR, CAT, CAV1, CCL2, CCN2, CCR5, CD36, CDKN2A, CDKN2B, CEL, CETP, CFTR, CISD2, COL1A1, COL1A2, CP, CPE, CRP, CTLA4, CTNNB1, CXCL10, CXCL8, DNAJC3, DPP4, DUT, EDN1, EGF, ELN, ENPP1, EPO, F13A1, F13B, F2, F8, FBN1, FGF2, FGFR1, FLT1, FN1, FOS, FOXC2, FOXP3, FTO, GATA6, GCG, GCK, GH1, GHR, GHRL, GJA1, GLIS3, GNAS, GPD2, GPT, GSK3B, HAMP, HBA1, HFE, HGF, HHEX, HIF1A, HLA-DRB1, HMGA1, HMOX1, HNF1A, HNF1B, HNF4A, IAPP, ICAM1, IDE, IER3IP1, IFIH1, IFNG, IGF1, IGF1R, IGF2, IGF2BP2, IGFBP1, IGFBP3, IL10, IL17A, IL18, IL1A, IL1B, IL1RN, IL2, IL2RA, IL4, IL6, INS, INS-IGF2, INSR, IRS1, IRS2, ITGB2, ITPR3, KCNJ11, KCNQ1, KDR, KLF11, LEP, LEPR, LIPC, LIPE, LMNA, LPA, LPL, LTA, MAFA, MAPK1, MAPK8, MAPK8IP1, MEN1, MIA3, MIF, MLXIPL, MMP1, MMP2, MMP9, MT-ND1, MTHFR, MTNR1B, MTOR, NAMPT, NEUROD1, NGF, NOS2, NOS3, NPY, PAX4, PCBD1, PCSK1, PDGFB, PDX1, PGF, PIK3CA, PIK3R1, PLAT, PLG, PLIN1, PNPLA2, POMC, PON1, PPARA, PPARG, PPARGC1A, PRKCB, PTEN, PTPN1, PTPN22, RBP4, REN, RETN, RRAD, SELE, SELP, SERPINE1, SIRT1, SLC12A3, SLC2A1, SLC2A2, SLC30A8, SLC40A1, SOD1, SOD2, SPINK1, SST, STAT1, STAT3, SUMO4, TAGAP, TBC1D4, TCF7L2, TGFB1, TH, THBD, TIMP1, TLR4, TNF, TP53, UCP3, VCAM1, VDR, VEGFA, VWF, WFS1, WRN, YIPF5, ZFP57
Column: IANN_A_2280811_SM5635.xlsx-S2-Disease_Targets
Caption: Supplemental Material  Click here for additional data file

Genes (347): ABCB1, ACSL1, ACTB, ACVR1B, ADA, ADA2, ADAM17, ADAMTS13, ADORA1, ADRA2A, AFG3L2, AFP, AGBL5, AHI1, AHR, AKR1B10, ANGPTL3, ANPEP, ANXA1, ANXA2, ANXA5, AQP1, AQP4, AQP5, ARG1, ARHGEF18, ASAH1, ATL1, ATL3, ATXN2, AVPR1B, AXL, BEST1, BLOC1S1, BMP4, BMP7, BRCA1, BRIP1, BSND, BTNL2, C1R, C1S, C2CD4A, C6orf89, CA4, CACNA1C, CACNA1D, CAMP, CAPN2, CASP8, CASP9, CCKAR, CCL3, CCL4, CCN1, CD14, CD163, CD274, CD28, CD34, CD46, CD68, CD69, CDC42, CDH1, CDK4, CDK5, CDKN1A, CEBPA, CELF1, CERKL, CFB, CHGA, CHI3L1, CHST14, CISH, CLU, CNBP, CNGB1, COL2A1, COL3A1, COL6A1, COL6A2, COMT, CORIN, COX5A, CPB1, CRB1, CREBBP, CRH, CRIPTO, CRX, CRY2, CSMD1, CTNND1, CTSD, CXCL9, CXCR2, CXCR3, CYP11B2, CYP2C19, CYP7A1, DEFB4A, DGKB, DHDDS, DHX38, DNM1L, DNMT1, DNMT3A, DST, DUSP1, DYRK1B, EGR1, ELMO1, EPB41L4B, EPHB2, ERBB2, ERBB3, EREG, ESRRA, EYS, F2R, FABP12, FAS, FBLN5, FCGR2A, FCGR3B, FFAR4, FGB, FGF1, FGF10, FGF23, FGFR3, FGFR4, FLNC, FTH1, GAP43, GATA1, GATA3, GATA4, GDF15, GDNF, GHSR, GJB2, GLDC, GNRH1, GP1BA, GPBAR1, GPR35, GPX3, GREM1, GSTP1, GSTT1, GUSB, GZMB, HLA-C, HMGA2, HPSE, HRC, HSPA8, HSPB1, HTR2A, IFNA1, IFNB1, IFT88, IGFBP4, IGFBP5, IL12B, IL2RB, IL7, IL7R, IMPDH1, IMPG1, IMPG2, INHBA, ITCH, ITGA2B, ITGA3, ITGA6, ITGB3, ITGB4, KCNJ1, KCNN4, KCTD1, KDM4C, KEAP1, KLC2, KLF4, KLKB1, KNG1, KRT10, KRT14, KRT18, KRT6A, LACTB, LAMA5, LDHA, LDLR, LGR5, LIMK1, LRAT, LRP1, LRP6, LZTFL1, MACF1, MAP2K6, MERTK, MIP, MMP10, MMP12, MMP7, MNX1, MSTN, MT-ND2, MT-ND3, MYC, MYD88, MYH9, MYLK, MYOD1, NDUFS4, NKX2-5, NOS1, NOTCH1, NOTCH3, NOX1, NQO1, NR2E3, NRG1, NRP1, NUDC, NUDT6, OCA2, OFD1, PALLD, PDE4D, PDE5A, PDE6A, PDE6B, PDGFA, PDGFRA, PDGFRB, PDPK1, PFKM, PKD2, PLA2G2A, PLAU, PLAUR, PLCD1, PLEC, PLEK, PLOD1, PMP22, POSTN, POU5F1, PRDM16, PRKCD, PRKCE, PRKCQ, PROM1, PROX1, PRPF31, PRPF8, PRPH2, PRRX2, PTGDS, PTGER4, PTGS1, PTK2, PTPN2, PTPRC, RAF1, RBP3, RBPJ, RDH12, RECK, REEP6, REG3A, RLBP1, ROBO1, ROM1, RP1L1, RPGR, RUNX2, S100A8, S100A9, S100B, SATB2, SCARB2, SCG5, SCN9A, SDC1, SEMA4D, SERPINA6, SERPINH1, SIK2, SIRT2, SIRT4, SIRT5, SIRT7, SLC12A1, SLC29A1, SLC2A10, SLC39A13, SLPI, SMAD2, SMPD1, SNAI2, SOST, SPARC, SPI1, SPTLC1, SPTLC2, STAP2, STAR, STIL, STUB1, TCF3, TFAP2A, TFAP2B, TFRC, TJP1, TLR3, TLR5, TLR9, TMPRSS6, TNC, TNFSF11, TOR1A, TP63, TRH, TSC2, TUB, TULP1, TYK2, UCHL1, UROD, USH2A, VEGFB, VEGFC, VIM, VIP, XDH, ZFP36, ZIC2, ZNF408, ZNF513
Column: IANN_A_2280811_SM5635.xlsx-S2-Unnamed_1
Caption: Supplemental Material  Click here for additional data file

Genes (366): ABCA1, ABCA4, ACACA, ACE2, ACHE, ADAMTS9, ADCY10, ADIPOR2, ADM, AGTR2, AHSG, ALDH2, ALOX12, ALOX5, AMBP, ANGPT1, ANGPT2, ANGPTL4, APC, APLN, APOA2, APOA5, APOC2, APP, AQP3, AR, ARL6, B2M, B3GALT6, BAIAP2L1, BAZ1B, BBS2, BCHE, BCL2, BMAL1, BMP6, BRAF, BRCA2, C3, C4A, CACNA1A, CACNA1H, CALCA, CAPN5, CASP1, CCK, CCL11, CCL5, CCR2, CCR6, CD38, CD4, CD40, CD40LG, CD44, CD63, CD79A, CD8A, CDH23, CDH5, CDKN3, CEBPB, CFAP418, CFH, CFI, CLCNKB, CNR1, CNTF, COL17A1, COL5A1, COL5A2, COL7A1, CPT1A, CPT2, CREB1, CRYAA, CS, CSF2, CSF3, CSN1S1, CST3, CTSB, CXCL1, CXCL12, CXCR4, CYBA, CYBB, CYCS, CYP17A1, CYP19A1, CYP1A2, CYP21A2, CYP2D6, CYP2E1, CYP3A4, DCN, DDIT3, DIO2, DLK1, DLL1, DRD2, EDNRA, EGFR, ELANE, ENG, EP300, ERN1, ESR1, ESR2, EXT2, F3, F5, F7, F9, FABP1, FABP2, FABP3, FABP4, FADS1, FAP, FASLG, FASN, FGA, FGF21, FGF7, FGF8, FGFR2, FNDC5, FOXA2, FOXM1, FOXO1, FOXO3, FST, G6PC1, G6PC2, G6PD, GAL, GAPDH, GAST, GBA1, GC, GFAP, GFPT1, GGT1, GIP, GIPR, GLI2, GNAI2, GPX1, GRN, GSR, GSTM1, H2AC18, HBB, HBEGF, HJV, HK2, HLA-A, HLA-B, HMGB1, HMGCR, HP, HRAS, HSD11B1, HSD11B2, HSP90AA1, HSPA1A, HSPA4, HSPA5, HSPD1, IFT172, IGF2R, IGFBP2, IGFBP7, IKBKB, IL13, IL15, IL1R1, IL5, IL6R, INPPL1, ITGA2, ITGAM, ITGAX, ITGB1, JAK2, JUN, KCNJ5, KL, KRAS, KRT5, LAMA3, LAMB3, LAMC2, LCAT, LCN2, LGALS3, LOX, LRP5, MAP2K1, MAPK10, MAPK14, MAPK3, MAPT, MB, MBL2, MET, MFN2, MKKS, MMP13, MMP14, MMP3, MMP8, MPO, MST1, MT-ATP8, MT-CO1, MT-CO2, MT-ND4, MT-ND5, NAGLU, NCF1, NFE2L2, NFKB1, NFKBIA, NGFR, NLRP3, NOD2, NOTCH2, NOX4, NPHS1, NPPA, NPPB, NR1H2, NR3C1, NR3C2, NTF3, NTRK1, NTS, OLR1, ONECUT1, OPRM1, OXT, PAPPA, PARP1, PAX6, PCSK9, PDE11A, PDE8B, PEA15, PECAM1, PF4, PIK3C2A, PIK3CB, PIK3CG, PLA2G6, PLA2G7, PLCG1, PLIN2, PMM2, PNLIP, PNPLA3, POLG, PPARD, PRKAA1, PRKAA2, PRKAB1, PRKACA, PRKAR1A, PRKCA, PRKCZ, PRL, PRPS1, PRSS1, PRTN3, PSMB8, PTCH1, PTGS2, PTH, PTK2B, PTPN3, PTPRN2, PTS, PTX3, RAC1, RAC2, RHO, RHOA, RPE65, RPS6KB1, SAA1, SAG, SCAPER, SCARB1, SCD, SCN11A, SCT, SELL, SERPINA1, SERPINA3, SERPINC1, SERPINF1, SERPINF2, SGK1, SHC1, SHH, SI, SIRT3, SIRT6, SIX3, SLC11A1, SLC17A5, SLC2A3, SLC9A1, SLC9A3, SMAD3, SMAD4, SNAP23, SOCS1, SOCS3, SOD3, SOX2, SP1, SPP1, SRC, SREBF1, SREBF2, ST3GAL4, STK11, STX1A, TAC1, TBL2, TCF4, TEK, TERT, TF, TFR2, TG, TGFA, TGFB2, TGFB3, TGFBR1, TGFBR2, TGIF1, TGM2, THBS1, TIMP2, TIMP3, TKT, TLR2, TNFRSF11B, TNFRSF1A, TNFRSF1B, TNXB, TRPV1, TSC1, TSPAN8, TTC8, TTR, UCP1, USF1, USP8, VANGL1, VPS33B, VTN, XBP1
Column: IANN_A_2280811_SM5635.xlsx-S2-Unnamed_2
Caption: Supplemental Material  Click here for additional data file

Genes (357): A2M, ABCB6, ACVRL1, ADAM15, ADAMTSL1, ADRB1, AIRE, AMH, ANG, APOC3, APOH, ARID1B, ARL2BP, ARL3, ARMC5, ASAH2, ASCC1, ATF3, ATRIP, BACH2, BAMBI, BAX, BBS1, BCL7B, BLM, BSCL2, BTC, BTK, BTRC, BUD23, C4BPA, CARD14, CARD9, CAVIN1, CCN3, CCN4, CCND1, CCR1, CCT5, CD248, CD33, CD80, CDH2, CDHR1, CDKAL1, CDKN1B, CDKN1C, CHD7, CHEK2, CHIT1, CLEC7A, CLIP2, CLRN1, CNGA1, COG2, COL4A5, CPB2, CSF1, CXCL5, CXCL6, CYP1A1, CYP1B1, CYP27B1, CYP2C9, DARS2, DCAF8, DDR1, DEFA3, DEFB104A, DEFB104B, DEFB4B, DES, DLG4, DLX5, DLX6, DNAH8, DNAJC30, DNASE1, DNM2, DPYD, DRD4, DYNC1H1, EDA, EFEMP2, EFNB2, EGR2, EIF2AK3, EIF4H, ELAVL1, EOLA1, EPAS1, EPHB4, ERBB4, ERCC6, ETS1, FAM161A, FBXW4, FIG4, FKBP6, FLG, FLNA, FLT4, FMR1, FOXP1, FREM2, FSCN2, FXN, GABPA, GAD1, GAD2, GADD45A, GARS1, GDAP1, GDF5, GHRH, GJB1, GLI1, GLI3, GNB3, GNE, GNRHR, GP2, GPHN, GRHL3, GRP, GTF2I, GTF2IRD1, GTF2IRD2, GUCA1B, GYG1, HARS1, HAVCR1, HBA2, HDAC2, HERC2, HGSNAT, HINT1, HLA-DPB1, HLA-DQA1, HLA-DQB1, HOXA13, HOXD10, HOXD13, HSP90B1, HSPB2, HSPB3, HSPG2, ICOSLG, IDH3A, IDH3B, IFNA2, IFNGR1, IFT140, IGF2BP1, IGHMBP2, IL12A, IL17B, IL17F, IL20, IL22, IL23R, IL24, IL37, IL6ST, INPP5E, IRF5, IRGM, ITGA4, ITGB6, ITLN1, KIAA1549, KIF11, KIF1A, KIT, KIZ, KLHL7, KLK3, KRT16, KRT19, L1CAM, LBR, LEF1, LGALS1, LIF, LIG4, LITAF, LMNB2, LRG1, LTF, LYVE1, MAF, MAK, MANF, MAP2K7, MAP3K20, MAP3K5, MARS1, MCAM, MECP2, MEFV, METTL27, MFGE8, MGAM, MICA, MLH1, MME, MPV17, MPZ, MST1R, MT-ATP6, MT-CYB, MTMR2, MTTP, MVK, NALCN, NANOG, NAT2, NDRG1, NDUFS2, NEFL, NEK2, NES, NF1, NLRP1, NOS1AP, NPHS2, NPM1, NR0B2, NR1H3, NR1H4, NR1I2, NR5A2, NRAS, NRL, OCLN, OCRL, OXA1L, OXTR, P2RX7, P2RY12, PALB2, PCARE, PCNA, PDCD4, PDE6G, PEPD, PI4KA, PITX1, PLAGL1, POLA1, POLD1, POLR1C, POMGNT1, PON2, POU5F1B, PPY, PRCD, PRDM12, PRDX2, PRDX6, PRKG1, PRNP, PRPF3, PRPF4, PRPF6, PRRT2, PRX, PSEN1, PSTPIP1, PTPN11, PYY, RAB7A, RABL3, RET, RETREG1, RFC2, RGR, RP1, RP2, RP9, RPS20, RRM2B, RYR1, S100A12, SALL1, SAMHD1, SBF2, SCN10A, SDC3, SDHB, SEM1, SEMA4A, SERPINA12, SERPINB2, SETX, SH3TC2, SHBG, SLC11A1, SLC16A1, SLC19A2, SLC2A4, SLC37A4, SLC6A4, SLC7A14, SLC9A6, SLIT2, SMAD7, SMIM10L2A, SMIM10L2B, SMO, SNRNP200, SNRPN, SORD, SOX9, SPATA7, SRSF6, STAT4, STAT5B, SUFU, TAP1, TAP2, TBX4, TGFBI, TLR7, TMEM270, TNFAIP3, TNFSF10, TNFSF13B, TNNI2, TNNT2, TNNT3, TOPORS, TP53INP2, TPO, TRAF6, TREX1, TRIM32, TRPV4, TTC7A, TTN, TUBB4B, TUG1, TWIST1, TXN, TYMP, UBA2, VAMP2, VCP, VIPAS39, VPS13B, VPS37D, WNK1, WNT10B, WT1, XRCC4, YAP1, ZMPSTE24
Column: IANN_A_2280811_SM5635.xlsx-S2-Unnamed_3
Caption: Supplemental Material  Click here for additional data file

Genes (23): AKT1, CAT, CCL2, CRP, CTNNB1, CXCL8, EDN1, FGF2, ICAM1, IL10, IL1B, IL6, IRS1, MMP9, NOS3, PON1, PPARG, PTPN1, SOD2, STAT3, TNF, TP53, VEGFA
Column: IANN_A_2280811_SM5635.xlsx-S3-Intersection_of_targets
Caption: Supplemental Material  Click here for additional data file

Genes (23): ADIPOR2, AHR, BRCA1, BRCA2, CCR2, CYP19A1, DDIT3, F3, FOXO1, ITGB1, JUN, MAPK3, MPO, NFKBIA, NTRK1, PAPPA, PECAM1, PLAU, PRKACA, PRKCA, PRKCD, PTGS2, SREBF1
Column: IANN_A_2280811_SM5635.xlsx-S3-Unnamed_1
Caption: Supplemental Material  Click here for additional data file

Genes (23): AGTR1, BCL2, CASP3, FOS, GJA1, HGF, HIF1A, IGF1R, IL1A, MAPK1, MAPK8, MMP2, MTOR, PLAT, PPARA, PRKCB, PTEN, SELE, SIRT1, SIRT2, SOD1, STAT1, VCAM1
Column: IANN_A_2280811_SM5635.xlsx-S3-Unnamed_2
Caption: Supplemental Material  Click here for additional data file

Genes (21): BAX, CASP9, CCND1, CD28, CD80, CDC42, CDKN1A, COL2A1, CYP1A1, CYP1B1, IL17B, MGAM, MYC, NFE2L2, NQO1, NR1H3, PTGS1, SLC2A4, SPARC, TNFSF10, XDH
Column: IANN_A_2280811_SM5635.xlsx-S3-Unnamed_3
Caption: Supplemental Material  Click here for additional data file

Paper: PMC10653769
